Paper: PMC4897922
Gene lists read by software from the paper's tables and supplementary files (Rummagene). Names were converted to human gene symbols, whatever the organism studied; row order is not kept.

Column: 13148_2016_230_MOESM9_ESM.docx-0-Associated_gene
Genes (8): ARFGEF1, DUSP16, KIAA0930, KIF7, KIF9, NGFR, SORL1, TIFAB

Column: 13148_2016_230_MOESM2_ESM.xlsx-DMPs_Hypothesis-free-UCSC_Gene_Symbol
Genes (1382): A2ML1, AADACL2, ABCA13, ABCA4, ABCA5, ABCB10, ABCC6, ACER3, ACKR5, ACSBG1, ACSF2, ACSL1, ACSM1, ACSS1, ACTN4, ACVR1B, ADAM11, ADAM19, ADAM23, ADAMTS8, ADAMTS9, ADAP2, ADARB2, ADCY9, ADCYAP1R1, ADGRD1, ADGRE1, ADI1, ADORA2B, AEBP1, AEN, AFF3, AFF4, AGBL4, AGPAT4, AGXT, AGXT2, AHDC1, AHNAK, AIM2, AIP, AKAP11, AKR1D1, ALKBH3, ALLC, ALOX12B, ALPI, ALPK3, AMOT, AMOTL1, ANKFY1, ANKH, ANKRD10, ANKRD11, ANKRD33B, ANKRD40CL, ANKRD44, ANO2, ANP32A, ANPEP, ANTXR1, ANXA4, AP1S2, APBA3, APCDD1, APCS, APOA4, APOB, APOL5, APOL6, APOM, APPL1, AQP1, AQP6, AQP9, ARGLU1, ARHGAP15, ARHGAP22, ARHGAP24, ARHGAP27, ARHGAP32, ARHGEF10, ARHGEF16, ARHGEF17, ARHGEF3, ARID3A, ARID5B, ARL8A, ARMC9, ARNT2, ARPC1B, ARRDC2, ARSI, ASB1, ASB8, ASH1L, ASIC2, ATAD2B, ATF7IP, ATG14, ATG16L2, ATOH8, ATP10A, ATP13A1, ATP1A2, ATP5MG, ATP6V1C1, ATR, ATXN2, AZU1, B3GALT4, BAHCC1, BANF2, BARHL1, BARHL2, BASP1, BCAT1, BCL2L13, BET1, BFSP2, BICRA, BIN2, BLOC1S6, BLTP3A, BMAL2, BPIFB3, BRD1, BSN, BTG4, BTNL2, BUB1, C10orf120, C1orf162, C1orf21, C20orf202, C2orf68, C5AR2, CA5A, CABIN1, CACHD1, CACNA2D4, CACNG2, CALML3, CALR, CAMLG, CAMTA1, CAPN12, CAPN5, CAPZB, CARD18, CARHSP1, CARMIL1, CARTPT, CASQ2, CASZ1, CATSPERG, CATSPERZ, CAVIN3, CBFA2T3, CBS, CCDC150, CCDC40, CCDC57, CCDC85B, CCDC85C, CCDC88B, CCDC88C, CCL11, CCL13, CCL24, CCL5, CCM2L, CCNA2, CCNE2, CCNJL, CCR8, CCT8, CD160, CD1C, CD22, CD274, CD28, CD302, CD40LG, CD81, CDC23, CDC40, CDC42BPB, CDC42EP5, CDC5L, CDH23, CDK14, CDK19, CDKAL1, CEACAM16, CEACAM4, CEBPE, CENPU, CETP, CFAP65, CFAP92, CHAF1A, CHCT1, CHD5, CHI3L1, CHIT1, CHRM4, CHRNA7, CHRNA9, CHST2, CHSY1, CIB4, CLCA1, CLCN1, CLDN1, CLDN16, CLDN22, CLEC12B, CLIC4, CLINT1, CLN5, CLPS, CLPTM1L, CLRN2, CLRN3, CLSTN2, CMIP, CMTM6, CNGB3, CNN3, CNPPD1, COBL, COL16A1, COL18A1, COL1A1, COL23A1, COL4A1, COL4A2, COL9A3, COMMD2, COPG1, COPS5, CORO2B, COTL1, COX6A1, COX6A2, CPA3, CPLANE2, CPLX2, CPN1, CPNE4, CPNE5, CPNE9, CPT2, CRACDL, CREB3L2, CREG1, CRIM1, CRISP3, CRISPLD2, CRTAC1, CRYGA, CRYL1, CSF2, CSMD2, CST9, CTCF, CTNNAL1, CTRB2, CTSO, CTSZ, CTTNBP2, CUEDC1, CUX2, CXCL5, CXCL9, CXCR1, CXCR5, CYB5R4, CYCS, CYP11A1, CYP1A2, CYP27C1, CYP2R1, CYRIA, D2HGDH, DAAM1, DAAM2, DAB1, DAB2IP, DACT3, DARS1, DCANP1, DCBLD1, DDAH2, DDC, DEAF1, DEFB124, DEFB134, DEFB136, DENND2D, DENND3, DERA, DGAT1, DHX8, DIMT1, DIP2B, DIP2C, DLK1, DLX2, DLX4, DMRTC2, DMXL1, DNAAF5, DNAH2, DNAJB1, DNAJB14, DNAJC13, DNAJC17, DNAJC4, DNAJC9, DNAL1, DOCK1, DOCK5, DOK2, DPF2, DPF3, DPPA3, DPPA4, DRG2, DSCAML1, DST, DUSP4, DYDC2, DYNAP, DYNC1H1, E2F1, EBF1, EBF3, EBPL, ECE1, ECHDC3, EEIG1, EEIG2, EFNA2, EFNA5, EHBP1L1, EIF2AK3, EIF2S1, EIF3E, EIF4A3, EIF4EBP1, EIF4G3, ELANE, ELF5, ELFN2, ELL2, ELL3, ELMO1, ELMOD2, EMILIN2, ENAM, ENDOD1, ENOX1, EPC1, EPGN, EPHB3, EPPK1, EPS8, ERI1, ERICH1, ESAM, ESR1, ESRRB, ESYT3, ETAA1, ETS1, ETS2, ETV6, EVA1A, EVC, EVL, EXOC2, FADS3, FADS6, FAH, FAM117A, FAM163A, FAM167A, FAM171A1, FAM184A, FAM193A, FAM20A, FAM219B, FAM222A, FAM43B, FAM53B, FAM78B, FAM81B, FANCF, FASLG, FAT1, FBRSL1, FBXL22, FBXO39, FCER1G, FCN1, FCRLA, FCRLB, FER1L5, FER1L6, FFAR2, FGD2, FGD5, FGF17, FGF18, FHAD1, FHOD3, FIGN, FIS1, FLVCR2, FNBP1, FNDC11, FNDC3B, FNIP2, FOXK1, FOXK2, FOXP1, FPR2, FRA10AC1, FRMD4A, FRYL, FSD1, FSTL4, FUT4, FXYD2, FYN, G0S2, G6PC1, GABRA2, GADD45GIP1, GAL3ST4, GALK1, GALNS, GALNT10, GALNT14, GALNT17, GALNT2, GALNT5, GALNT7, GALNTL6, GAPVD1, GARIN3, GBE1, GBX1, GCSAML, GDF10, GFOD1, GGT7, GHRHR, GID4, GIMAP5, GIMAP7, GJA8, GJB2, GJB5, GLDN, GLI2, GLI3, GLIPR2, GMDS, GNA12, GNA13, GNAI1, GNG12, GNG7, GNMT, GNPNAT1, GOT2, GPAA1, GPHA2, GPR142, GPR37L1, GPRC5B, GPRIN1, GPRIN2, GPS2, GPX6, GRAMD1C, GRAP2, GRID2, GRIK3, GRIP1, GRK2, GRM4, GRTP1, GSDMA, GSR, GSTP1, GUCA2B, GXYLT2, GYG1, GZMH, H3C2, H6PD, HACD3, HACL2, HBD, HCK, HCRTR1, HDAC4, HEATR4, HEATR9, HECW1, HECW2, HEG1, HEPHL1, HERC3, HGFAC, HHLA1, HIP1, HIVEP2, HK3, HLA-DMA, HLA-DOA, HLA-DOB, HMGN1, HOMEZ, HOXC11, HRH1, HSD17B8, HSPA12A, HSPA1L, HSPG2, HSPH1, HTR2C, HTR6, HTRA3, HTRA4, IER5, IFI30, IFNG, IFT140, IFT172, IFT27, IGF1R, IGF2BP3, IGF2R, IGFBP1, IGFBP7, IGLON5, IKZF1, IL12RB2, IL1R1, IL21, IL22RA1, IL2RB, IL34, IL36G, ILF2, INPP5A, INTS6L, IPO5, IQGAP1, IRF2BPL, IRF4, IRF8, IRS1, IRS2, ITGA11, ITGA9, ITGAX, ITGB3, ITGB5, ITK, ITPKA, ITPR2, JAK1, JARID2, JAZF1, KATNAL1, KATNB1, KATNIP, KBTBD11, KBTBD6, KCNA3, KCNA6, KCNE1, KCNE3, KCNF1, KCNG2, KCNH3, KCNJ2, KCNJ6, KCNK15, KCNK3, KCNN1, KCTD19, KCTD2, KCTD5, KDM5B, KDM6B, KHDC1L, KIAA0319L, KIAA1614, KIF13B, KIF18B, KIF1A, KIF21B, KIF26A, KIF26B, KIF5B, KIRREL1, KISS1, KLF10, KLF7, KLHDC7A, KLHL21, KLHL24, KLHL26, KLHL29, KLHL36, KLHL38, KLRD1, KMO, KRR1, KRT2, KRT35, KRT82, KRTAP17-1, KRTAP5-9, KSR1, KY, LAMB1, LAMP3, LAPTM5, LARP1, LBP, LCE1E, LCE6A, LCK, LCP1, LDLRAD1, LDLRAD3, LHCGR, LHFPL6, LILRB1, LIMD2, LIME1, LIMS1, LIN7A, LINGO4, LMCD1, LMF1, LMNB2, LMO1, LMO2, LMX1B, LOC728743, LONP1, LPCAT4, LRP1, LRP1B, LRP5, LRPAP1, LRRC14B, LRRC26, LRRC74A, LRRK1, LSAMP, LSM10, LSP1, LTC4S, LYG1, LYPLA2, LYST, MACC1, MAML1, MAN1A1, MAN1C1, MAN2B2, MAP1LC3C, MAP2K1, MAP3K5, MAP3K6, MAPK10, MAPRE3, MBL2, MCTP1, MDC1, MDFI, MED12L, MED13L, MED17, MED21, MEF2D, MEFV, MEGF6, MEGF8, MEIS1, MEPE, MEST, METTL16, METTL24, METTL8, MEX3C, MFAP4, MFAP5, MFHAS1, MFSD6, MGAT4A, MGMT, MICALL2, MICU2, MINDY4, MINPP1, MLLT6, MLXIP, MMD, MMP15, MOB3A, MON1B, MON2, MPHOSPH9, MPO, MPP2, MPPED2, MRAP2, MRFAP1, MRPS30, MRPS5, MRTFA, MS4A8, MSANTD1, MSTN, MTARC1, MTHFD1L, MTMR12, MTOR, MTSS1, MUC21, MX2, MYH10, MYH13, MYL7, MYLK3, MYO18B, MYO1F, MYO5C, MYOG, MYRIP, MYT1L, NAA11, NAA25, NAA30, NAA38, NADK, NANP, NAV1, NAV2, NCCRP1, NDST1, NDUFA12, NDUFC2, NECTIN4, NEDD9, NEGR1, NEK2, NEK7, NET1, NEURL1, NFAM1, NFRKB, NGEF, NHLH1, NHSL1, NHSL3, NINJ2, NKAIN2, NKX3-1, NLRC3, NME8, NMNAT3, NMRAL1, NOP53, NOTCH1, NOTCH4, NOTO, NPBWR1, NPC1, NPPC, NPTX1, NR1D1, NR2F2, NR4A2, NRIP3, NRROS, NSMCE1, NTN1, NTNG2, NUDT15, NUDT19, NUP210, NUP43, NWD1, NXN, ODAPH, OGFRL1, OLFM2, OLFM4, OLFML2A, OLR1, OPTC, OR10G4, OR11A1, OR12D3, OR13J1, OR1E2, OR2H1, OR2T6, OR4F6, OR4K17, OR56B4, OR5P3, OR9A4, OR9K2, OR9Q1, ORMDL3, OSBP, OSBPL10, OTOF, OTOL1, OTULIN, OXR1, P2RX3, PABPC5, PACC1, PADI1, PADI4, PADI6, PAGE2B, PANX1, PARD3, PARP1, PARP10, PASK, PBX1, PCMTD1, PCNX2, PCYT1A, PDCD1, PDE11A, PDE3A, PDE4DIP, PDE6H, PDGFRA, PDGFRB, PDK1, PDLIM2, PDXK, PDZD2, PDZRN3, PEAK1, PEBP1, PECAM1, PELI1, PFDN1, PFDN4, PFKFB3, PGAP1, PGAP4, PGK1, PGK2, PGLYRP4, PGPEP1, PGS1, PHETA1, PHF13, PIEZO1, PIGL, PIGT, PIK3C2B, PIK3C2G, PIK3CD, PIK3CG, PIK3R5, PIK3R6, PIP5K1C, PIRT, PITPNM2, PKD1L1, PKNOX2, PKP3, PLA2G12B, PLA2G3, PLA2G4A, PLD4, PLEKHA6, PLEKHA7, PLEKHG7, PLEKHO1, PLEKHS1, PLIN4, PLXDC1, PLXNA1, PLXNA2, PLXNB2, PLXND1, PNMA8B, PNOC, PNPLA2, POLD1, POLR2K, POM121C, POR, PPARGC1A, PPIL4, PPL, PPM1K, PPM1L, PPP1R11, PPP1R2, PPP1R26, PPP6R2, PRAG1, PRDM1, PRICKLE2, PRIMA1, PRKACA, PRKCA, PRKCE, PRKCH, PRKCQ, PRKD3, PRMT7, PRMT8, PRODH, PRRC2A, PRRT3, PRRX2, PSCA, PSMB4, PSORS1C1, PTF1A, PTPN21, PTPRG, PTPRN, PXDC1, PXT1, PYCR2, PYM1, QSER1, QTGAL, R3HCC1L, RAB11FIP4, RAB17, RAB1B, RAB32, RAB3D, RAB3IL1, RAB4B, RAB5B, RAB7A, RAD18, RAD51B, RADIL, RALBP1, RALGDS, RAPGEF4, RASA3, RAVER2, RAX2, RBFOX3, RBM20, RCAN3, RCOR1, RDH13, RESF1, RFLNA, RFT1, RFTN1, RFX8, RGS16, RGS22, RGS7BP, RHBDL3, RHO, RHOH, RIIAD1, RILPL1, RIMKLB, RIN2, RIN3, RIPOR3, RNASE13, RNF112, RNF144A, RNF146, RNF183, RNF220, RNFT1, ROBO4, RORA, RORC, RP1L1, RPA3, RPAP1, RPH3AL, RPL39L, RPL5, RPN1, RPS11, RPS13, RPS6KA2, RPS6KA3, RPS6KB2, RRM2, RRM2B, RSL24D1, RSPO2, RTN4RL2, RTP2, RTP5, RUNX3, RXRA, S100A8, S100A9, S1PR1, SACK1H, SASH1, SBF1, SBK1, SCAMP1, SCHIP1, SCML4, SCN9A, SCRT2, SDK1, SDK2, SDR9C7, SEC24D, SEC63, SECTM1, SEMA3F, SEMA4B, SEMA5A, SEMA5B, SERP2, SERPINA6, SERPINB12, SETD7, SEZ6L, SFMBT2, SFRP5, SFTPA2, SFXN1, SGIP1, SGMS1, SH2D1B, SH2D3A, SH3PXD2B, SHANK1, SHANK2, SHC4, SHF, SHH, SHLD1, SHQ1, SHROOM3, SIAH2, SIGLEC15, SIK3, SIPA1L2, SIX5, SLC11A1, SLC15A4, SLC17A9, SLC1A2, SLC20A2, SLC22A11, SLC25A1, SLC25A24, SLC26A1, SLC35E4, SLC35F3, SLC38A10, SLC44A1, SLC45A3, SLC45A4, SLC49A4, SLC51A, SLC5A4, SLC6A17, SLC6A4, SLC6A7, SLC9A5, SLC9A7, SLFN12L, SLX9, SMARCA5, SMARCC1, SMG9, SMIM11, SMYD1, SND1, SNX29, SOAT2, SOCS2, SOHLH2, SORBS2, SORL1, SORT1, SOST, SOX13, SPA17, SPACA3, SPACA7, SPATA31E1, SPDEF, SPIN1, SPINK2, SPIRE2, SPOCK2, SPRED1, SPRR4, SPTB, SPTBN2, SRC, SRCIN1, SRGAP1, SSTR4, ST14, ST3GAL4, ST6GALNAC5, STAB1, STARD13, STARD9, STAT5A, STK32B, STK35, STT3B, STX18, STX4, STYXL1, SUCLG2, SUFU, SUGCT, SULT1E1, SUSD6, SYDE2, SYN3, SYNGAP1, SYNJ2, SYT17, SYT2, SYTL3, TACC1, TAF1B, TAFA2, TAFA5, TAPBPL, TAS1R3, TAS2R38, TASOR, TASP1, TBC1D10C, TBC1D16, TBC1D8, TBCD, TC2N, TCERG1L, TCF25, TCFL5, TDP2, TECPR1, TECTA, TEKTL1, TEN1, TENM2, TENM4, TENT5A, TENT5B, TENT5C, TET3, TFAP4, TFF3, TGM3, THNSL2, THSD4, TIE1, TIGD2, TIGIT, TIMP2, TLCD2, TLE1, TLK1, TLN2, TM4SF4, TM9SF4, TMC8, TMCC2, TMCO1, TMEM109, TMEM123, TMEM132B, TMEM150C, TMEM156, TMEM182, TMEM198, TMEM220, TMEM250, TMEM270, TMEM39A, TMEM40, TMEM52B, TMEM63A, TMEM69, TMEM87A, TMX1, TNF, TNFAIP2, TNFAIP8, TNFRSF10C, TNFRSF10D, TNFRSF13B, TNFRSF1B, TNFRSF21, TNFRSF8, TNKS, TNN, TNNI1, TNPO1, TNRC6B, TNS1, TNS3, TNXB, TOP2A, TP53RK, TPH2, TPM3, TRAF3IP3, TRDN, TREM1, TRERF1, TRHR, TRIB1, TRIM26, TRIM27, TRIM29, TRIM31, TRIM62, TRIML2, TRIO, TRIT1, TRMT11, TRNT1, TRPC3, TRPM5, TRPM7, TRRAP, TSKU, TSNARE1, TSPAN12, TSPAN32, TSPAN5, TTBK1, TTC24, TTC28, TTC7A, TTF2, TTLL4, TTLL5, TUBB8, TUBGCP3, TUT1, TVP23A, TXK, TXLNB, TXNDC11, TXNRD3, UBALD2, UBASH3B, UBE2G1, UBE2QL1, UBQLN3, UBR4, UBXN7, UCMA, UGT8, ULK4, UNC13B, UNC13C, UNC5A, UNC5CL, UPP2, UQCRFS1, USP10, USP36, USP38, USP43, USP54, USP7, UST, UTP4, UTRN, UVSSA, UXS1, VAX2, VDAC1, VILL, VIPR1, VOPP1, VPREB1, VPS18, VPS26B, VPS37C, VSTM2B, VSX1, VTCN1, VTI1A, VWA5B1, VWF, WBP1, WDFY2, WDFY4, WDR37, WDR48, WDR82, WFDC12, WFDC5, WIPF3, WNT11, WNT3, WNT9A, WSCD1, WWC2, XIRP1, XKR6, XXYLT1, XYLT1, XYLT2, ZAP70, ZBTB25, ZBTB3, ZBTB47, ZBTB7C, ZC3H12D, ZCCHC2, ZDHHC20, ZDHHC8, ZFP36, ZFP36L1, ZFP41, ZFP82, ZFYVE28, ZHX2, ZIC1, ZMIZ1, ZMYM4, ZNF225, ZNF311, ZNF367, ZNF385B, ZNF423, ZNF426, ZNF428, ZNF474, ZNF488, ZNF501, ZNF516, ZNF541, ZNF592, ZNF608, ZNF618, ZNF648, ZNF689, ZNF697, ZNF710, ZNF76, ZNF776, ZNF783, ZNRF1

Column: 13148_2016_Article_230.nxml--Nearest_gene
Caption: [32], we found eight DMRs, which we associated to HLA-J [Ensembl: ENSG00000204622], BOLA3 [Ensembl: ENSG00000**1**]  DMRs as predicted by the bumphunter function, containing four or more consecutive DMPsHLA-JBOLA3TACSTD2APOBEC1MOV10L1OR2L13LINC00612SHANK2
Genes (6): APOBEC1, BOLA3, MOV10L1, OR2L13, SHANK2, TACSTD2
